Paper: PMC4742108
Gene lists read by software from the paper's tables and supplementary files (Rummagene). Names were converted to human gene symbols, whatever the organism studied; row order is not kept.

Column: oncotarget-06-35324.nxml--Unnamed_7
Caption: mock or VZV for 24 h and RNA was isolated. More than 206 million **1**  Top 10 Up-regulated DEG genes from VZV-infected progeria and NHDF cellsGenesC2CD4ACTD-2303H24.2PTGDREHFGBP6MIR125B1TBX5RP3-465N24.5RDH8RP11-211G3.2
Genes (6): C2CD4A, EHF, GBP6, PTGDR, RDH8, TBX5
